Paper: PMC7113873
Source: Rummagene, which extracts columns of genes from supplementary tables. Genes are given as human symbols even where the study used another organism, and not in the table's order.

Column: main.nxml--Target_gene
Caption: amplified with the RT-PCR kit. The primer for UPR pathway genes are described in **Table 1**  Primers used for real time PCRGRP94GRP78CALNPDICALRERP57CHOPGADD34p58IPKATF4EDEMGAPDHPEDV ORF3PEDV N
Genes (9): ATF4 CALR DDIT3 EDEM1 GAPDH HSP90B1 HSPA5 PPP1R15A PPP3CA
